Paper: PMC6497712
Gene lists read by software from the paper's tables and supplementary files (Rummagene). Names were converted to human gene symbols, whatever the organism studied; row order is not kept.

Column: 41467_2019_9745_MOESM3_ESM.xlsx-Tabelle1-Unnamed_7
Caption: In all NPM**1**  Supplementary Data 1
Genes (139): CNTRL, ATM, CAMKK1, ZCWPW1, ASXL3, DNASE2, NF1, WIPF2, PHF3, ZNF211, SDK1, BRAF, DISP3, CACNA1E, NMI, ATP13A1, PARD3B, ARNT, TUT7, BCAN, KHDRBS2, ANKRD13D, DNMT3A, SYCP2, DMBT1, CARS2, PHF12, ICA1, PTPRO, WDR53, SEC24C, BHMT2, IFNE, FLT3, LRRN3, IDH1, FZD6, NRAS, ESF1, FBXO28, LZTR1, FSD1, ZKSCAN2, PRPF8, FBN1, CPNE8, DLG1, PAX5, SLC6A5, TRPV4, DEF6, PILRA, PXDNL, EIF2AK4, HIPK1, NPAT, BCOR, CBFA2T3, PTK2B, THSD4, MANSC4, ITGA11, RGL3, PSTPIP2, CATSPERB, MNDA, KAT6B, H3C2, PDLIM1, PARS2, MPP2, ANTXR1, CASP6, AP2A1, ANO1, ZFHX3, ATG16L2, SLC6A1, AMDHD1, BSN, DNAJC24, LTBP1, FOXA3, OGT, FIGN, TET2, FBXO9, RBL1, XDH, MYPN, MDN1, DNAJB12, IDH2, ARMC8, SFXN4, LINGO4, RUNX1, NARF, KRTAP3-2, NRG2, ZNF267, WT1, TMEM170B, TMC7, MAPK10, CABP1, USH2A, MCF2L, CHUK, CYLC1, TRAK1, GIGYF1, CACNA1C, CST11, CWC22, HTR3A, MED12, PTPN11, FAT2, NOTCH3, TET1, CSAD, SMC1A, ZFYVE1, MAP6, NPM1, TOP2B, AMT, RAB17, DCX, ADAM18, ZHX2, KIF14, ZBTB47, MIA2, MAP2K3, ABCB11, INHBE, CYP4F8

Column: 41467_2019_Article_9745.nxml--Gene
Caption: We performed deep amplicon sequencing to survey diagnosis samples from three NPM**1**  Relapse specific mutations detected in diagnosis samples with UltraDeep-sequencingWT1NRASDNMT3APTPN11RUNX1BRAFNF1IDH1NPM1FLT3TP53KIT
Genes (12): NRAS, IDH1, FLT3, BRAF, DNMT3A, KIT, TP53, WT1, NF1, PTPN11, NPM1, RUNX1

Column: 41467_2019_9745_MOESM6_ESM.xlsx-Tabelle1-Supplementary_Data_4_Differentially_expressed_genes_between_diagnosis_and_relapse_samples_from_NPM1mut_loss_AML_patients
Caption: (n = 5) and relapse (n = 5) NPM1mut loss samples. This resulted in 21**4**  Supplementary Data 4
Genes (1248): SUV39H1, PSPN, KCNRG, RUSC1, PSMD5, PKDREJ, TUBGCP6, IL31RA, HERC6, TMEM254, SYDE1, LOX, VPS37B, HYCC1, ARFGAP2, CCDC12, ACAD8, NBPF14, EIF2AK3, CARMIL2, AFF1, DAZAP2, TATDN2, KAT6A, CYBC1, ZRSR2, UTP14A, SEMA4D, SELL, MFSD1, ALOX5, ZBTB44, LSR, FLCN, DSE, DCAF8, SPEF2, ST20-MTHFS, RPL7A, NT5C, DHPS, MRPS33, CDK9, CLEC16A, ANXA9, NKX3-1, TP73, TRABD, CADM4, SOCS3, PLXNC1, RBIS, IFITM1, OSGEPL1, SEPTIN1, ST6GALNAC2, BIRC3, SSBP3, IL24, PPP1R1A, HK2, BCDIN3D, MYO9A, TSPAN14, MED16, OARD1, MRPL49, ANKS6, CIRSR, TNFSF8, MYADM, STX18, TMEM65, PIK3R4, GTPBP2, LRRN3, LRWD1, GCNT7, SYNGAP1, PIK3IP1, TSR1, COL9A3, NOXRED1, USP1, MYO19, C12orf75, PRCD, NLRC4, FKBP1A, COQ8A, BRI3, DHCR24, ZNF143, ESR2, GGA2, CNOT11, RAI1, ZDHHC15, SESN1, DYM, RAB4A, ARSD, MAPRE1, SLC25A46, SEPTIN8, SINHCAF, FGF13, GLIPR1, SKIL, SPSB2, RBBP7, PCED1B, SEPTIN9, SGCE, RUNDC3A, PSMC1, PRKAR2A, HAUS3, TRAM2, OXR1, CEACAM1, PRR33, FXR1, NEK9, ATXN7L1, NICN1, ARSG, OR51Q1, RPL36A, VASN, LTA4H, IQCH, RBM19, LSP1, SPTAN1, RPE, CMSS1, CTPS1, PDE4A, VPS13A, GBF1, ANXA2R, SPATS2L, MSH6, SF3A1, FANCA, HDAC5, KLC4, GCC2, CRLF3, ZSCAN5A, AFAP1, SMPD1, AHI1, DDX20, PTGS2, TAF3, RAB40B, TOB2, TMEM132A, AMMECR1, SPACA6, GOLGA2, CCL3, KIDINS220, PP2D1, PRMT2IP, RSKR, RIPK2, SEPTIN7, KLHL22, ZNF248, DCTD, H2AC14, CAMK4, RPS18, TMEM266, SRRD, PRSS8, LONRF1, TSTD3P, ACBD3, RFTN1, SVIL, RBM42, EXOC5, THAP6, NLGN3, TUBGCP4, SH3TC2, PTCD1, OMG, SRPRA, ABI2, SPON1, CTIF, ORMDL1, PDSS2, APBB1, NID1, PROCR, CLDN19, SP140, XCR1, IL21R, FGD1, PIK3R2, LMO3, ACOT2, KDSR, HOXB6, OTULIN, TRAF1, CRKL, PRKACA, VRK2, SELENOK, ACOX1, NLRP9, MYO5C, RNASEH1, PIGC, WNT1, IKZF2, CBX3, CRIPT, GPBP1, RNF25, DNAJC18, CALHM2, PRDM15, TGFBR2, SAP30, IL17RC, IL7, GPATCH4, ARHGEF33, THG1L, TPRG1L, CRYM, C1orf50, NEURL1, KIF1B, C17orf107, RELA, LRRC18, CCDC200, TUT7, ATXN1L, C5orf58, NDUFAF3, LHX4, CYRIB, ZHX3, BBS4, TTC23, RIC1, NEIL1, TMEM126A, AUP1, KCNIP4, ARL4C, PFN2, EMC10, NUMBL, SLC25A26, RAP1B, WDR5B, SH2B3, RCAN3, MGAT5, PSD, ABHD17A, ADPGK, TMEM50A, EFHC1, PTPRE, WIPI1, RAB3D, STXBP1, PTPN23, CCDC88C, PWWP2B, MAMDC2, LRR1, MTFR1, ARPC5L, NUDT16, EOLA2, GMEB2, TSPYL6, ACTN4, PACSIN2, KRABD4, NELFA, COQ4, CNP, H2BC18, ACAN, TVP23A, PTCD3, ILK, DGKA, B3GNT5, GNRH2, TUBB1, FAM169A, CD19, CDC14B, SLC4A9, PDE4B, C4orf36, ALG1L2, A2ML1, PRR15, IFT80, VPS26B, TMEM86A, ZNF207, LMTK2, MEIS1, CA11, LASP1, ESCO2, VAT1, RNF212B, BAG2, DUS4L, RGMA, TRIM13, CENPC, SLC2A3, GPRC5B, PAK6, CLEC4D, KCNAB2, SMAD9, LRRC39, SIGMAR1, CACNA1C, REC8, GPD1, MSH5, PPHLN1, IFI35, SLC16A6, ALKBH8, SPART, SLC66A3, OIP5, SOD1, ELOA, SH3YL1, CD247, INKA2, FASN, SOD2, COMMD7, EVI2B, HBQ1, ZBTB1, GNRHR, EXOSC7, DAPK1, AQR, RNF115, KCNE3, MLST8, VMA21, COG7, ZDHHC24, CENPU, GRAP2, OXSM, FBXL13, BCKDK, PRH2, SLC39A7, ADGRG5, GNPTAB, FSD2, BLM, NPC1, CUX2, SLA, TNFRSF8, HDAC11, P4HTM, GTF3C1, ABI3, CDC14A, SLC7A7, TP53BP1, DHX32, DLEU7, ARHGEF6, CD151, GLB1L3, ZNF335, MLANA, SPATA31H1, COPB2, LOXL1, LIPE, PRKRA, ZNF391, XPO4, MTHFD2L, USH2A, WIPF1, PPM1G, ZNF747, CCSER2, SNX11, SDF2, DDX24, BACH1, BRD2, KRT10, FBXL17, NUDT1, IKZF1, NCBP2, SEMA6A, IL16, NFS1, CBX4, CLEC7A, NCDN, SORL1, IFITM3, ELN, PATZ1, TARBP2, NLRP6, SUN2, EPM2AIP1, ZNF132, HSD17B1, TMEM88, C3orf80, CNOT4, COG5, DEDD, MRPL33, METTL25, SMIM3, RPS6KA2, TASOR2, ZC3H4, G3BP2, THUMPD3, SKIDA1, MRGPRD, RSPH14, RBM38, KIF4A, FYN, RABGAP1L, ADCY7, TNFRSF1B, CTDSP2, ANGPTL1, KDM5D, NFYA, CCNK, LRRC14, ANKRD36C, CARD11, ANAPC1, ZFP1, DOK6, LPCAT3, GOLIM4, ZNF407, OGFOD2, NUFIP2, TLE5, MRPL10, ZNF410, HHEX, ELL, DNAH17, SS18L2, CACNA2D2, FOXO1, ZC3H10, RPS15, PCNX1, CES2, HNRNPF, LCAT, OSBP, ZNF22, COA6, IPO4, SSC5D, SHANK1, CNOT3, CRELD1, AKAP13, TLR5, ZNF114, SLC3A1, NNAT, HEMK1, HLA-DQA1, ATXN7L3B, ANKS1A, LYSMD3, UTP4, HS3ST5, MSC, TFEB, FBXO2, NYX, PRKCH, ZNF652, PRXL2C, ESPN, RPP38, LIPN, ZC3H12D, SMOX, ZMYND8, KLHL21, MAP3K3, PRKCQ, PHKG2, IL18R1, ERVW-1, WDR81, OTUD3, RFFL, FAM184B, NAPSA, HECA, LOXL2, SPIRE2, FPR2, SP100, GGN, SLC11A2, BSCL2, NIPA2, TMEM120B, NEIL2, LITAF, CYFIP2, SLC22A12, VPS13D, CHP1, SLC13A4, RUNDC1, STARD4, ZCCHC24, AGFG1, HOXB4, LTBP3, RAVER2, ZBTB14, RHBDL2, ZSWIM8, STK11IP, PLCG2, KBTBD2, MTX1, RRM2, SYNE2, FHAD1, STAU1, TSLIG3C, GRIN3A, TOR2A, CPNE8, PAICS, OSGIN2, ATP1B3, HDAC2, JMJD1C, GMFG, CLIP1, TRPA1, ARPP19, H2AC20, FBXO22, HAX1, LRIF1, INIP, FMC1-LUC7L2, PCSK1, ZNF383, PTBP1, GPBP1L1, ATRIP, LANCL2, TMF1, PDZD9, HCRTR1, SLC66A1, NUDT10, CYREN, TPCN1, TCEAL3, TELO2, VTN, NAB1, PTPN22, ATRX, ZNF580, COL4A3, TMEM184C, ABHD18, BRK1, RIPOR3, MED11, CUL9, PIGT, PRPF40B, MAN2A1, SSR3, CERS5, CLBA1, TRAPPC13, KIF24, MPND, PGRMC2, PACSIN3, MKS1, GATB, TAPT1, MAF, TRIM17, RNF5, EVA1C, TSPYL2, SLC52A1, THAP8, IRF5, CHD1, WDR24, CFD, BOLL, APOBEC4, MAP3K8, SLC39A13, AK8, S100A6, CNTN4, SPRTN, SPATA21, CYP3A4, PSTK, HMGXB4, ERRFI1, VPS4A, SFPQ, TES, UQCC5, NEFM, USF3, TINF2, DDX60L, PLAT, AKAP10, UBE2R2, TEX2, CD82, DMTF1, CDC16, UCHL5, SOX6, PTPN21, JAKMIP3, BACE1, ZNF764, RPN2, ZNF48, ZNF627, FAM174B, FHOD1, GLE1, ADGRG2, AMT, SLC16A7, OPRM1, STK17A, TP53INP2, GPR150, SYT2, STX17, MUC5AC, SIM2, ANXA11, ASH2L, MRPS22, SPATA24, ACCS, COX7A2L, TAF6, DUSP2, DEFB108B, THUMPD1, ASIC3, CCS, TTLL3, CACNA1D, SNTA1, PFKFB2, ADGRL1, SCRG1, APPBP2, GMPR2, SMARCA4, H1-0, ZNF296, PRMT9, PLEKHG7, SETD5, CPNE1, PRPH2, CSNK1G2, PFKP, CCDC150, H4C9, POU2F1, SLC25A45, MUTYH, ST6GALNAC4, FXYD5, HSPA14, VASP, CC2D2B, SCRN3, RBL1, TMCO1, RAE1, IL26, MZB1, IL6ST, NKAIN3, ISG20, CLVS1, COPS5, CYB5R2, SERTAD2, HS1BP3, ZFHX3, LRTM2, PRCC, TRIM59, MAP4K4, NHERF2, IFIT2, SH3BGRL3, GKAP1, DCAF16, EDAR, CFAP36, MGST2, VAC14, TRAP1, ATP5F1E, SPCS1, PRTFDC1, STAT3, SPOCK2, GPR143, ATP6V1H, DYNC1LI1, PEF1, CPQ, OAZ2, TXNDC12, PEAK1, SEC16A, PDE4D, TXNDC11, NUDC, ANO8, CBFA2T2, ENC1, C20orf144, DPM1, DR1, AP3M2, SLC2A12, IBA57, LRRC32, SOX30, KBTBD7, CD3E, PSMA4, DENND1C, CXCL8, EPN1, DNAH7, AGPAT5, FBXL19, LSM4, RNF40, RPS6KB2, ERP44, TMPRSS11A, ERC1, MRPS27, SLC35F5, SLC1A2, BCL11B, TMPRSS6, ZNF397, TNFAIP3, PRUNE2, TK1, MIER1, H2AC15, FOSL1, NDUFAF7, CD79A, ZNF562, ARVCF, ACTL10, FIRRM, MAMDC4, H2BC5, OXNAD1, CALM1, CRTAC1, FNDC5, YJU2B, SLC27A3, TIPIN, BMP1, GLS, RANBP6, PDPK1, PIGF, KEAP1, FAM193A, RC3H1, NBPF12, TRIM6, PPP1R12C, BIRC6, AANAT, CDCA5, MRPL37, PIM3, BCL6B, CLIC3, IFITM2, TNIK, PIAS2, PPP1R10, SPIN2A, TRUB2, SKP1, ANAPC13, CREB1, COCH, ZFP36L1, SLC7A4, ETFRF1, AVPI1, NLRP7, TYW5, COL2A1, CCDC9B, SMAD7, MIB2, GPC1, FAM162A, TNS2, ANK3, MEST, MAP3K13, FOXO4, RAB34, GLI1, LARP1B, MED1, TOR1B, SLC24A5, TMC8, CHPT1, ARID5A, ASB16, ARFGEF1, TERF2IP, TPD52L1, TIGD7, DUSP14, COG1, DHRS7, PCSK7, SH3KBP1, ISOC1, YARS1, CHCHD5, MISFA, GDAP2, RARS2, BIN1, BANF1, ARL13A, TM4SF19, CHRND, NMI, ZBTB11, NGEF, NDRG4, TG, ADPRM, RNMT, CCR6, NAPEPLD, RPL23, FARP1, TCAIM, SNED1, TESK1, HOXA10, TAF9B, EIF3G, STIP1, GTF3A, ARAP2, GABRB1, FAM161B, MAK, SLC38A1, TSPYL4, CASQ1, INTS4, DMAP1, ZNF57, RLIG1, ANKRD36, PRPF38A, STAB2, CYB561D2, RNASE2, AGMAT, WBP4, WWP1, PSMB10, GGNBP2, CCNA1, EIF4G2, SLC35B1, GOPC, PROB1, FANCE, TKTL1, PPP2R1B, FUT2, CIB1, CCDC124, TNFAIP1, NCOA1, TRAPPC6B, DENND4A, SLFN14, RXFP2, CRYBG2, ZBED5, TRAPPC2, NOC2L, RILPL1, SURF4, ALDH3A2, RREB1, REEP1, PEX10, MAPK12, SSH3, CHAC2, ACIN1, MTERF4, METTL3, RNF19B, PRSS37, AKT3, S100G, DRC8, FHIP2B, PDCD5, PDGFRL, SLC25A22, PAIP1, KMO, PEX11G, APPL1, CCT6B, ABHD1, SLC25A19, CCDC86, TRA2A, ZDHHC20, PDCD1LG2, CDK7, MTRF1, FBLN5, DYRK2, AXL, ATP11C, WNT2B, GRAMD2A, NIT1, ZNF696, DDX6, C15orf40, SMIM14, NUCB2, SLC35D4, ZMYM4, FOXE1, SCOC, TRPV2, RPS27, TCOF1, RPSA, MANF, SIRT5, STK16, PRPF8, GSK3B, NASP, PWWP2A, MTCL2, BOC, FLNA, PLPP6, KLF3, MTSS1, CCDC127, TXNL4B, FKBP11, SNU13, SH3BP5L, OSMR, CHD7, TMEM238, H2AC21, MIXL1, DHX33, GBP4, RIOX2, THEM5, GNL1, RAB5IF, SLIRP, ISCU, NOX1, UBAP2L, GRAP, FAM3A, HIGD1B, SERBP1, ZNF880, PARK7, APBB1IP, WASF2, ERGIC2, MTCL1, SERPINE3, DCTN2, ASB2, TACR1, CEP104, TSLIG3B, EIF2B4, CIMAP2, BOK, PKD2, MAPK8, RLBP1, ABR, UGP2, SLC24A4, GALNT10, ANGPTL6, ALDOB, CHERP, SEPHS1, FAT2, HSPA1L, RBP2, TMEM60, LIMK2, PDE2A, CD8A, ADAM19, ZNF408, AIMP1, FGF7, CCNB2, OGFOD1, LRCH4, EXOG, RNF220, MICOS13, RCN1, HLA-E, YRDC, ZNF805, POLD4, RABL3, CAPN7, ALDH1L2, SLF1, SYBU, YPEL4, PRSS1, PTEN, SKP2, TAPBPL, MYRIP, CLCF1, MTRFR, CDC42BPB, NOTCH4, ZNF517, AATF, ANKRD55, NHP2, SYNGR1, FZD4, NEMF, RUBCN, CTPS2, PNRC1, RPS11, CD74, TTYH1, RHOQ, ZFYVE1, ING5, GPX7, AFG3L2, SLC25A15, STXBP5, RMC1, GPRIN3, SBSPON, UBA1, ARHGEF38, GLIS2, FAHD1, FBXO25, TMEM273, TSPOAP1, H2AC11, KIAA0513, ANKRD6, EFCAB13, KLC3, SLC29A4, ZNF226, BAX, MECP2, PTPMT1, BCL2L11, PARP12, EPB42, CLDN20, PJA2, WDR91, FBXO24, PGRMC1, CCNI, UBXN8, AASDHPPT, ARHGEF16, PSIP1, CBS, STAP1, RAB8A, ZNF3, CHID1, SUV39H2, EPS15L1, ECH1, SLC75A1, ECE1, RPL27, CDH23, HAGH, PNPLA7, NBPF1, LRIG1, GPX4, TSSK4, AGRP, TMED8, CFAP126, FAAP100, ZNF831, MFSD6, RADIL, REV3L, NTRK1, EPCIP, HLA-C, ZNF224, VPS4B, TFR2, CLMN, ARID5B, USF2, BBIP1, SDHC, ZNF521, DARS1, CHD6, CCT3, PHIP, ERO1B, FURIN, STRN4, ELAVL1, ZNF775, UBXN11, HPDL, ABCA3, SLC30A9, EIF3I, EIF3H, TUBA4B, LY86, STMN3, TSSK2, ZBTB48, TM9SF4, ZNF219, RBMX2, CDC27, NDUFS2, PPP1R27, GNL3, UQCC2, HEXB, PLP2, TIAM2, PIGB, TMEM181, TEX10, ZSCAN30

Column: 41467_2019_9745_MOESM4_ESM.xlsx-Tabelle1-Unnamed_7
Caption: mutations (mean 7.6) between diagnosis and relapse were found (Fig. 3a and Supplementary Data **2**)  Supplementary Data 2
Genes (151): SPEN, NCDN, CNTRL, CDC50A, KIT, TNS1, TUBGCP6, MYO18B, MYD88, NLGN1, PTPRZ1, UNC5D, MBOAT1, MYO6, HDHD3, GOLGB1, SULF2, BAMBI, MTFR1L, NCOR1, RNF113B, ZRSR2, MYH1, ALDOB, HERC2, FBN2, NOL6, FAM107B, HDLBP, OR7G2, ANGEL1, PPP4R3B, ZBTB18, HK3, DNMT3A, ISL1, RBL1, SYT4, PDE8A, RRP9, OR56A4, COL3A1, GRIA3, CNTNAP2, RNGTT, KRAS, ZC3H14, FBLIM1, DAAM2, PADI3, TMEM18, CDK16, UBQLN1, SDR16C5, MEIS2, LMX1B, GPHA2, NSD1, ZNF160, FAT3, CYP4B1, RAD21, AGA, NMU, PTPN11, KAT6A, IDH1, TMC1, TOGARAM2, NPAT, RBBP6, MMP20, CACNA1E, MYBPHL, PCDHB14, COL12A1, CLEC4E, NOL7, SH2B3, LAD1, MFAP3L, FKBP6, PLA2G3, FMO3, EPB41L4B, MOB1B, SMC3, PKD2L1, CCDC28B, ADAMTS3, ANXA6, CARMIL3, TMLHE, IDH2, BRINP1, KLHL18, CDK18, MTUS1, EYA4, QDPR, GCNT3, H2AC1, THBD, TLE2, TENM4, LAMB4, TRIM24, TTC28, NPM1, ANKK1, NRAS, MORC4, DCLK3, CLSTN1, PCDHA3, PABPC4, VPS54, TASOR, ZFHX4, NANOS3, USP4, TP53, UTRN, MAT2A, ADGRL3, VAV1, SIMC1, TET2, PLEKHS1, TTN, FLT3, ARSG, SPAG4, KRT82, RBM41, ZNF473, STXBP5L, PTPRF, LRTM3, VPS11, ETS1, ERBB2, PP2D1, WT1, KCTD14, ABCC2, SPTBN2, DTNA, PDAP1, TACR3, SHANK2
